Paper: PMC4898310
Source: Rummagene, which extracts columns of genes from supplementary tables. Genes are given as human symbols even where the study used another organism, and not in the table's order.

Column: 12989_2016_Article_140.nxml--Cytokines
Caption: increase in total PMN and lymphocytes compared to male mice (59 vs 34) and (3**1**)  Comparison of the levels of inflammatory cytokines and chemokines in the BAL fluid of C57BL/6 female and male mice 3 months after repeated exposure with CNCIL-1αIL-1βIL-2IL-4IL-5IL-6IL-10IL-12(p40)66.76 ± 1.99βIL-12(p70)IL-13IL-17AEotaxinG-CSFKCMCP-1MIP-1αMIP-1βRANTES
Genes (10): IL4, CCL5, IL2, CCL2, IL6, IL10, IL5, IL13, IL17A, CALCA

Column: 12989_2016_140_MOESM1_ESM.xlsx-DEGs_Females_1_2FC-Unnamed_5
Caption: A total of 845 and 794 of the 22,486 probes were significantly differentially expressed (≥**1**)  Differentially expressed mRNA profiles upon pharyngeal aspiration exposure to CNC. The differentially up and down-regulated mRNAs in the lungs of male and female mice 3 months after repeated pharyngeal aspiration with CNC (cumulative dose of 240 μg/mouse). (XLSX 140 kb)
Genes (652): LYVE1, IL2RB, ZNF595, ZNF436, SRPX, ADRB3, PDS5A, ITK, KMO, TNFRSF4, HOXB2, ATAD2B, LPCAT1, FRRS1, UBR4, PLCB1, LTB, LRRN2, WT1, NKAIN4, SP5, ADORA3, BGLAP, C2CD4B, PODNL1, FMO5, F5, ETFA, CLEC10A, IVNS1ABP, AK2, PPP2CA, RAB38, CTBS, LPO, FAM222B, CDH13, ZNF280D, TLCD3B, DPP4, RGS6, ACACA, BSPH1, OGA, OGN, SIRPB1, SLC35G2, LAMA3, PTPRK, FABP1, FAM114A1, CCDC117, RGSL1, BOC, FXYD3, CEP162, KAZN, GNAS, MAP7D3, NCOA3, HLA-A, ARPP19, CLEC1B, TC2N, MFAP2, SLC4A4, FOXC2, MMP8, CPED1, ZFAND5, GOLGA7, MBIP, HELLS, FPR2, STARD13, ZC2HC1B, ARF5, GATAD2A, HKDC1, MINDY3, GBP6, EID3, ATG3, KRTAP4-3, MCTP1, CCL4, TMEM213, DACH1, PCED1B, TET2, PTGES3, MASTL, APLP1, ATAD2, FGF18, KCNE2, RASEF, MAPK15, INSL6, HOXB5, STK16, SLC35D1, CYP3A7, SOX7, ADCY8, KLK3, ADGRL4, UHRF1, ADHFE1, ARID4A, DNAAF10, MMS22L, TBC1D1, NNAT, ANG, UBR1, SH3RF2, MMP3, TRAPPC1, ATXN7, FIGN, DNAH1, ESRRG, PCNX2, ARL6IP6, CALCB, GJB4, ABCB1, MLST8, TMEM221, MAP7, HOMER2, RNF128, PGAP4, KCTD13, TMEM243, LGALS2, CHST7, MMP12, PTEN, IGFBP6, HSD11B1, KIF5C, GPRIN3, VBP1, TREML1, MRGPRX3, MKRN2OS, GUF1, TRIL, PARPBP, GPR88, TEX15, NR2F1, UPK3B, DMTN, LRRC4C, HPGD, TBC1D10C, MANSC1, IFT20, DRAM2, NOL4, FOXD1, ALOX5, GRIA3, KLF13, CXCL2, PLCE1, GTSE1, SMAD4, FPR1, ARHGEF26, H2BC18, BCAR3, CDS1, UBE2J1, TCF21, SGO2, MEF2A, ROBO2, CASS4, MCEMP1, SLC6A14, GUCY1A2, WWTR1, HLA-DOA, CDH4, C17orf67, SP140, POU6F1, SULF1, H3C8, CAV2, TRIM59, HOXB13, DDIT4, IL18, ADCY3, CCPG1, ABCC2, RSPO1, PLCXD3, NALCN, NRP1, PACC1, FAM89A, NIPSNAP3A, IL15, TINAG, EID2B, DLL3, RBM15B, KIAA1191, PRSS21, GAP43, MAGIX, IGFBP3, MTMR3, LMNB1, TM6SF1, MLLT10, NPC1, C1orf54, ADAMTSL1, SOX17, ANKRD33, TBXAS1, SCO2, ENPEP, TIMP2, SCRN1, UTRN, CLEC4G, PRDM8, RBFOX1, DUSP7, CTSK, EPHA1, GIMAP1-GIMAP5, HNMT, MAMDC2, SRP54, CLIP4, RGS18, APP, CYTL1, CCDC85A, TPBGL, SLC4A8, NFIA, OLFML3, SLC16A9, KCNIP4, KIF26B, BGN, POSTN, CD28, COLGALT2, CHIA, IL18R1, TNFRSF12A, HJURP, SNX7, NLRC5, GFM2, NRN1, SYT10, NRG2, SFT2D1, ASXL2, MT-ND4L, NR4A1, MRC1, B3GLCT, GABARAPL2, PLAT, MYL12B, FAM162B, BRICD5, MOSMO, SLC1A3, PIAS1, FRMD3, LEPR, UPK3A, COPS3, ENTPD5, BARD1, PTPN7, CTU2, DKK3, TSPAN18, HERC1, ADAM9, DDX3Y, FGL2, MMP17, ALDH1A2, CDKN2B, CREBZF, FKBP7, CEP55, LILRB3, OCLN, ACAP1, ATP13A3, CLDN15, INSYN2A, BTBD9, CSNK1G3, STRA8, SLC7A5, RANBP3L, LRRN4, VAMP8, PI4KB, TRIM5, LCE3C, KCNE3, IGSF5, AXL, COL13A1, MCOLN2, CST9L, LHX2, LHFPL6, WFIKKN1, BAG5, ACBD5, STK26, DPT, ARL10, CD36, MAP7D2, SORBS3, MAP3K8, FSD1L, SIGLEC8, HOXA7, OR10G2, ZAN, VSNL1, CENPB, ART4, TSPAN5, SOWAHA, PRR3, GDA, EEIG2, GNAI1, SLC5A12, PDE4B, KMT2D, SLC66A3, PCDHGA9, RNF144A, TMED5, SPTAN1, RGS4, NTN1, PSD, CLCA1, PLXNC1, EMCN, ZDHHC23, ANKRD29, LY6D, TUBE1, VSIG4, GPR176, SFRP2, RIPOR2, SEMA6A, ADRB1, ECI2, EEF1E1, SLURP1, NIPAL2, ARC, GPX7, RASGRF2, SPARC, DPP6, MAP3K19, NKD2, CLEC4A, GRM6, GSG1L, SCN3A, MDM4, ZNF416, DAPK1, SESN3, STAP1, HYAL1, SLA2, SLC71A2, TOX4, BCAN, ARRB2, MED8, IL1B, CUL2, ATP6V0A4, BCL7B, ECM1, ACKR4, ACKR2, BEX4, CFI, BIRC5, MS4A8, FBXL3, GPM6A, NIPAL3, BLM, RECK, GDNF, KALRN, FLRT3, MDN1, ACOD1, MTHFS, CAMK2B, TRAT1, PLEKHF2, RALA, ISM1, ADAMTS17, LRRC8B, EPB41L5, TECRL, CD247, GP6, LIF, PRKCB, KCNS3, RCN2, CHAF1A, RAI2, CHST4, FKBP1B, SPTBN1, MED7, SYPL1, H3C15, SLCO4C1, CYP2C8, EFEMP1, ITM2A, BTG1, SRMS, TMEFF2, AKT3, ALOXE3, DOK1, UNC45B, CHRDL1, TMEM123, RPP25, BCLAF1, BLNK, PXMP4, STX19, CCDC150, RTL8C, DPYD, COL4A3, MC3R, ZMAT4, CHD2, COL19A1, CAVIN3, THRAP3, FAM181B, EDN1, GRK5, EIF4A2, PENK, CCDC80, CLEC4C, ERN1, TRPC7, TMEM80, EDIL3, PRXL2C, FAM241B, LOC728392, LYPLA1, CX3CR1, FCGR2A, TNIP2, ARMH2, HECW2, ANXA9, CAPN11, FAM135B, ANKRD33B, CNR1, LPIN1, ENTPD1, SPAG11B, CYS1, SLC15A2, TCF12, RUNX1, ALOX12, CYP4V2, SYNM, CXCR2, TAS2R4, NKX6-2, NKTR, LTB4R, PPWD1, FARP1, SHISA6, RHPN1, CIDEC, DTX1, ZBTB40, DIDO1, KCNJ8, PRR14L, ITGA6, ARHGAP4, F13A1, BTNL9, SRSF11, APEX2, ADAMTS2, SLC10A6, OTOL1, ZHX2, CXCL13, PRSS12, GP1BA, CA8, MSLN, VIPR2, NRXN1, ATP8A2, CENPP, CNEP1R1, LPXN, LRP4, ZFAND6, CR2, LCK, SLC39A8, MCCC1, CADPS2, MIDEAS, CHTF8, TCEAL1, CYLD, AGAP2, IFIT1, IRX2, TMPRSS2, EDNRB, TSPAN32, MYCN, DDX5, HNRNPF, S100Z, CYSLTR1, TOMM22, S1PR2, DTL, ZRANB3, M1AP, TEAD4, FJX1, CXCR6, NECTIN3, GDF2, SLC25A37, CPLANE1, ASPH, ANKRD40, TMEM139, SEC63, ITGBL1, POF1B, GPR132, TMEM266, MEOX1, TTC24, NHSL1, GABRG2, MME, LGALSL, RAB27B, GFPT2, FAM32A, ZNF433, COL7A1, SLC24A4, PRKAR1B, TUBA1A, GTF2A1, WDFY1, PCDHB4, RNMT, VIM, KCTD12, DISP2, CPEB4, COL4A1, AGTR1, EXOC6B, S100A10, CAMKK2, MBNL2, UPK1A, CRYBG3, CLEC1A, ARMC6, BCL11B, SPIC, GJD2, CACNA1I, TRIM16, CCL3L3, OR11A1, HAO1, TRAPPC6B, TTLL11, ABHD5, TVP23A, ATAD5, TMEM100, ETNK1, PAMR1, LNX1, CTSC, CD72, ACADS, REEP1, PRICKLE2, UPK1B, QNG1, SCEL, IARS2, NPFF, TSPAN2, FNBP1, CYP1B1, PPY, CAPZB

Column: 12989_2016_140_MOESM1_ESM.xlsx-DEGs_Males_1_2FC-Unnamed_5
Genes (709): HSP90AB1, THBS1, SLPI, NR1D1, LRRC8E, ADAMTSL4, ZNF346, FAM111A, SYNDIG1, ASPG, PCDH20, LRRC17, CPEB1, SLC60A1, LRRC25, XPO1, HEPH, PPP4R4, RNASEH2B, THBS3, CLDN4, WDR31, TNRC6B, FGFR3, LMAN2L, HEATR1, STK35, MYH8, OR6C1, SNAI2, FBP1, RSPO1, MBNL2, TNFSF14, FCGR2A, PER2, TTLL7, FAM81B, CCR2, MMRN2, P4HA1, CATSPERD, RFLNB, RASGEF1C, CALCB, FBXL13, ZFP36L1, MOBP, ABCG1, RWDD3, CCNG2, SIRPB1, CXCR2, NAP1L3, AMELY, BCL11B, S100A9, FUCA1, RAC3, OR4K5, STXBP6, UBFD1, PIM1, PARM1, MRGPRX4, EFHB, NOVA1, AMY2A, CGRRF1, CYGB, ADM, LIFR, GXYLT2, NUDT11, FOXS1, MYO1E, CCBE1, DPP9, ABCB1, MYL1, SPINT1, SPHK2, GPHB5, SIX4, ZBTB1, HUNK, SLC16A6, ECT2L, GADD45A, CHORDC1, TMEM229A, DIO2, NEIL2, MYL2, TUFT1, C1GALT1C1, SLC27A5, FAM117B, ARL8B, SFPQ, TMEM108, SRPK1, ARSK, TAF15, SPHK1, KLF9, LSP1, AGRP, PDIA6, RHEBL1, LEO1, ACSL1, HIF3A, GTPBP8, PER1, CD300LD, TMEM255A, MRPL15, CCDC33, PHLDA1, TSPAN4, GPCPD1, RGS4, IGDCC4, TTC12, NECTIN1, MYH1, PPP1R3D, ST6GALNAC5, APOC2, ZNF787, LGI2, MYO1F, NDUFAF4, EPOR, AHCYL2, SLC5A6, TNXB, RASSF9, FAM222A, L3MBTL1, SOCS2, IFIH1, PDLIM7, CMBL, PDGFRA, VASN, NGEF, WEE1, FAM78B, EGFR, GRWD1, ACOT9, BCL3, TCAP, CRY2, CAPS2, PIK3IP1, NTSR1, ZFYVE28, GPR18, ATOSA, C8orf58, RAC2, ME3, TUBB2A, WNT7A, GADD45G, GRIN2C, LILRB3, CPT1A, SERTAD1, PALMD, SHANK1, CCDC116, SLC6A6, CLEC4D, SRPK2, ADRB2, AZIN1, LPIN2, SATB1, NEB, MUCL3, TNFAIP2, CFAP161, NT5E, KCNA6, VPREB3, SYTL2, ANXA2, WRN, KIF1B, APOA2, EMILIN2, DDO, DIPK1A, RLN3, KIF6, DYNLT2, CIMIP5, TRPC3, ENTPD5, FANCC, ABTB2, ALOX12, MIGA2, WDR45, TBC1D12, ERICH2, HHEX, NOD2, SAPCD2, P3H2, CREB3L1, TRIM3, SMYD1, TRPC6, FPR2, H3C8, ADAMTS1, TERB2, CYB5R5, RRAS2, HS6ST3, HSPA12B, TUSC1, ALKBH7, PTRHD1, CIRBP, CALR, CACYBP, NKD1, NCF1, KLF2, PCSK4, BMAL1, SERPINH1, BLNK, ADAMTS15, LITAF, SGK1, MEGF6, OPLAH, HNRNPC, TRMT61A, TNNC2, FIMP1, PHLPP1, ADGRD1, CYTH4, TNFSF11, ECI2, GLIPR2, FA2H, NCF4, TIMP3, MANF, DAPK1, EHD2, SHISA2, HSPA8, NKAIN4, SPAG17, P2RX5, PRAM1, OTC, MAPK4, GJB6, NFIL3, MEST, GJA5, SLC35D3, GYG1, SLC25A33, IAH1, SERTAD2, GPRIN3, ADORA2B, ACACB, ALDOC, BRI3, CES3, SLC26A9, CCL2, DNAJA1, IL1B, BACE2, GC, PPP1R3C, RBM3, PROZ, LYZL4, SYNGR4, SLC16A7, RADIL, PBK, RASD2, HERPUD1, RPS6KB1, IL1R1, SNX30, CIPC, GDPD2, C2CD4B, GSTA5, HBP1, SEMA3C, TMEM86A, ASAP3, ACOX2, ADAMTS17, MACC1, EPHX1, RAB27B, SLC1A3, SKA1, MPZL2, NAT8, PDLIM5, ZNF467, ALAS1, ERN2, HNMT, CLIP2, EXOC6B, POLB, ZC3H6, COL3A1, NRG2, CKM, KLHL31, AOC1, CYP2E1, CCN2, NRAP, MMP8, FKBP4, ZBTB7A, PCDH17, MEFV, LYVE1, PLK2, PER3, COQ10B, FETUB, LOXL1, PAMR1, CCDC77, SERPINA1, GPR84, TNFRSF19, SLC43A2, DNAH7, TEF, MAT1A, SSPN, H2BC15, KAT2A, XBP1, LRRC4, CLEC4M, SMARCA2, POR, ZSWIM7, SYTL3, CXCL17, RSPH14, EXOC3L4, GNA14, SLC30A6, KAZN, CLEC7A, MS4A4A, PIH1D2, SCD, CRELD2, PROC, C7, POM121L2, HDAC11, SOCS3, RNF128, PIAS2, GARNL3, COL5A3, ITIH4, MIP, MARVELD1, FANCA, TSC22D3, PMEPA1, AMBP, HSPB6, ZRANB3, CD3D, DBP, DERL2, FABP12, UGT1A6, C11orf96, PRKCE, ARID3A, TINAG, CDHR4, HLF, SLC2A6, LALBA, FCHO1, LONRF3, ELAVL1, OR5M11, KIF1A, PODN, ADGRE1, ZYG11A, FGG, SH3BGRL2, CSRNP1, LEFTY1, CCDC85A, RHOU, SPATA31F1, EFHC1, ADGRF4, ARSG, SNCG, PBX2, IKZF4, SLC7A6, TGM3, HSPB7, PHF13, SPATA22, CLK4, ARSJ, GAP43, GNG8, FSAF1, C1QTNF7, ERG, IL18R1, MIPOL1, ESYT3, FAM76A, CSTA, MED21, ANGPTL2, SLC25A34, FAM110B, AHSG, TYROBP, OPN1SW, CXCL6, SBNO2, HSPA5, FES, IRX1, GZMM, MTHFD1L, ART1, NR4A2, TNNI2, NFE2, CDK2AP2, NADK, CXADR, ABHD5, PILRB, GBP4, ITGAL, HSP90AA1, CHD2, DEPDC1B, ANKRD33B, PILRA, RGN, OXSR1, DCDC2B, MOB2, HOOK2, CSF2RB, ALOX5AP, AVPI1, EFCAB12, NCMAP, CCDC3, ITGA10, CD200R1L, PHLDA2, SFN, NPAS2, ANKRD65, TENT5B, CLEC1B, PLCG2, FCER1G, AZGP1, BHLHE40, NCF2, CYS1, PPIH, XDH, POLR1E, TMEM45A, CLOCK, PTPRE, ZBED6, ADAMTS4, SCUBE3, KMT2E, JSRP1, ANKRD12, SLC27A2, KLHL13, SGF29, ADRM1, CEBPB, CAV3, BBOF1, USP2, ACAA2, SBK3, ADRA1A, SFT2D1, PHKG1, CCKBR, NPY1R, DIO1, MSC, STX11, NXPH3, CD53, CNTLN, LOXL4, S100A8, TTR, TMEM232, HYAL2, SAMD1, MLANA, SLC15A3, ABRAXAS2, TBCEL, SOX4, PTGER3, PTGFR, TTC36, PRKCD, TP73, PES1, CLDN14, CD200, GCGR, DTX4, PYROXD2, ELN, SLC1A2, LONRF1, CLCN2, NRTN, RAD54L, RALA, RGCC, GLI1, SORD, ZNF705A, ADAMTS9, FNDC7, UBE4B, DGAT2, TMEM38A, SPON2, PFKFB3, TNFSF15, IVNS1ABP, DNAH2, LRRN3, RHBDF2, SCRG1, NUPR1, HS3ST6, BATF, LBH, KLF4, KCNK7, PTPN6, PUM3, COL11A1, RASL11A, PARP10, MYO15A, DSG2, C8orf34, PTPRG, ENY2, SCGB3A2, ZAN, CRTAC1, NXNL2, SMAD7, DRAM1, CLMP, IRF2BPL, KDSR, PLAUR, CAMK2A, NDST1, SCEL, RENBP, RASGRP4, ATP2B2, FRAT2, NDRG2, SLC30A1, ACACA, HSPH1, CCDC122, PGM5, PLA2G2C, TEK, FBLIM1, XK, C22orf23, BRCA2, LCN2, MSLN, IGSF6, CD248, MMP9, ARID3C, DEDD2, AKR1B10, RNFT1, TFDP2, GDNF, ZWILCH, ALB, MTMR4, TACSTD2, FGR, TNNT3, PLPP4, NREP, COQ8A, ARHGAP11A, HR, CLEC12B, TEX11, PSPC1, PPP1R14D, ACKR4, PDX1, ZNF496, NQO1, SNX7, PI4K2B, CCL11, CC2D2A, HNRNPM, OSCP1, ERICH3, PTGIS, ACP2, BMX, ERRFI1, MOB3B, MTHFR, NR1D2, SLC46A3, MZF1, FOXD3, ZNF672, YPEL2, STIP1, DMAC2, CYP3A7, VIPR2, PIR, LRATD2, OLFM2, SNX22, IL4R, CDKN1A, TFAP2B, SDF2L1, SLC11A1, FZD4, GLRX, MYH4, SLC15A2, TMEM82, NTS, CIMAP1A, RNPC3, ASPRV1, FABP3, CX3CR1, PAOX, ACTA1, EPOP, MRGPRX3, ODAD2, MYOT, TMEM171, CLEC3B, ATP1A2, BRWD1, BIK
